Paper: PMC12128136
Gene lists read by software from the paper's tables and supplementary files (Rummagene). Names were converted to human gene symbols, whatever the organism studied; row order is not kept.

Column: TEMI_14_2509748.nxml-Table_1-Unnamed_7
Genes (6): PRB3, BAG6, GPANK1, MSH5, C6orf47, CLIC1
